Paper: PMC7830156
Gene lists read by software from the paper's tables and supplementary files (Rummagene). Names were converted to human gene symbols, whatever the organism studied; row order is not kept.

Column: ijms-22-00843.nxml--Official_Name
Caption: CXC chemokine not found in humans [80]. As such, it is not mentioned in **Table 1**  Human CXC chemokines and their effect on selected cancer processesCXCL1CXCL2CXCL3CXCL4CXCL5CXCL6CXCL7CXCL8CXCL9CXCL10CXCL11CXCL12CXCL13CXCL14CXCL16CXCL17
Genes (16): CXCL1, CXCL13, CXCL2, PF4, CXCL17, PPBP, CXCL11, CXCL9, CXCL5, CXCL8, CXCL10, CXCL6, CXCL12, CXCL3, CXCL14, CXCL16
